Paper: PMC8017237 (part 2 of 4)
Gene lists read by software from the paper's tables and supplementary files (Rummagene). Names were converted to human gene symbols, whatever the organism studied; row order is not kept.

Column: Table_4.XLSX-DEG_sex_20dph-gene_symbol
Caption: genes (10,193; 73.4% of genes surveyed) exhibited a significant effect of age on expression (**Supplementary Table S4**)  Full output RNA-seq analysis  Click here for additional data file
Genes (560): IDUA, PELO, LARP1, SREK1IP1, RHOBTB3, FOCAD, ARAP2, PARP8, ZFYVE16, ZDHHC21, CDC14B, TPM2, ADAMTS12, GPR63, ENC1, TRIM23, PIGO, AK3, ABHD17B, CA9, ELP1, DCAF4, NUDT2, PTTG1, DAPK1, SPIN1, ST8SIA4, WNT7A, KATNAL2, PACS2, PIK3C3, NOL6, CDO1, CKS2, HINT2, EPB41L4A, PTPN11, RAD17, RPP25L, GPX8, PDE4D, HACD4, ARID4A, MCAM, YTHDC2, SRP19, PIAS2, KIFC3, CD109, BRIX1, UBAP1, SNX24, KGD4, RAD23B, CWC27, FSHR, ACAA2, ROR2, GIPC2, GHR, ARK2N, HSD17B4, NPR2, SPIRE1, COX7A2, RIT2, LNPEP, NANS, ATP6V0E1, SUSD1, TESK1, CEP120, MELK, COX6C, ANKRD22, STARD4, RICTOR, QNG1, HTRA1, SCNN1B, TTC28, SIGMAR1, TMX1, SQLE, CEP78, UQCRH, RNF20, IDI1, LYRM7, IFT74, BTF3, RFK, GALT, VWF, DEPDC1B, SCAMP1, OGFR, PIKFYVE, SHC3, ADAMTSL1, ANKRD31, C18orf32, ERCC8, PURG, EXOSC5, SS18, RPL37, SETD9, C5orf34, DCAF10, ATP5ME, RPL17, MTMR12, ANKRD11, PLAA, CAMKK1, RNF38, UBN1, TBCA, GRIN3A, TOMM5, ADGRV1, PTGR1, GOLIM4, SMU1, FANCC, ADAMTS6, NUDCD1, PRXL2C, PTPRD, RIMOC1, IFT22, HABP4, PDE8B, TENT2, REEP5, GBA2, CAST, THAP1, XRCC4, ISOC1, HMGCR, NLN, SMARCA1, CCDC125, DCTN3, SPEF2, HENMT1, CMYA5, FKTN, RGMB, SPTLC1, PPIP5K2, LOX, ATG12, ARRDC3, CLBA1, PRLR, C9orf72, FNTA, PTS, CCBE1, ELAC1, MED31, DNAI1, LACTB2, INIP, TBC1D2, NSA2, NIM1K, CTIF, TUT7, SLC35C1, LASP1, TTC33, PTAR1, PHC1, SH3GL2, TMEM171, DDI2, SMC5, RARRES1, SNAPC3, TBCEL, HMGCS1, DUSP1, ARL14EPL, CTSK, EPG5, ST8SIA5, KIF14, RCL1, ABI2, PGM5, MLLT3, DHX29, MPDZ, PCDHGC3, SMN1, F2RL1, VSIG10, DVL1, SECISBP2, HDHD2, FAM151B, LSM11, NRG1, PIP5K1B, C15orf40, UGCG, GIN1, NMRK1, HSDL2, TMEM119, ANKRA2, F2RL2, PHAX, MTX3, NFIB, WDR41, CCNH, AP3S1, AMACR, PLPP1, LPIN3, GPBP1, C9orf85, GADD45G, TMEM167A, DAB2, GOLM1, ART1, SLC30A5, SMAD2, APTX, DNAJC21, AGTPBP1, FN3KRP, GRHPR, NOLC1, ATP5F1A, SNCAIP, AP3B1, ELAVL2, KLF4, RIC1, C7, OXCT1, NHLRC3, PGGT1B, DENND4C, GCNT1, MACIR, PSIP1, DNAJC25, ABI3BP, SLC71A2, DIS3L, FRMPD1, CDC37L1, POGLUT1, POLR1E, LIFR, PPWD1, RMI1, MBLAC2, EMC4, LMBRD2, CKMT2, DUSP22, SNX18, MRPS30, SCAMP3, RAD1, CETN3, ZYG11B, CPLANE1, HERPUD1, RPS23, SLC38A9, CLTA, NUDT12, RIOK2, EPB41, TAF1C, NFIL3, SLC12A2, RIGI, CCDC171, IL6ST, IDNK, LSM14B, DLG2, SMARCA2, AMH, PLK2, PUM3, SNUPN, TEX11, TMEM267, HAUS6, CORO2A, UBAP2, FCHO2, KICS2, PIGG, ARSK, ACAD10, SERF1A, HIVEP3, OSTF1, MOCS2, ANXA1, IQGAP2, CEP152, ANKRD55, SRFBP1, DNAJA1, MTAP, LINGO2, TOPORS, ACOT12, KIAA0825, MAN2A1, CDH2, CDC42SE2, GNG10, TMOD1, KIAA1328, DGCR6L, RNF180, MRPS27, PHF24, ADAMTSL2, JMY, GNE, PSMA4, LVRN, ARK2C, ACO1, RNF170, MRPL50, ANKRD6, TPGS2, DCAF12, TRMT10B, SLC44A1, NEXMIF, SMIM15, FBXO4, SLC27A6, DCP2, MCCC2, TMEM161B, DIRAS2, RGP1, DTWD2, PSAT1, XPA, SKP2, NECAB1, CAAP1, NREP, FANCL, TSTD2, NUP155, DIMT1, UHRF2, SELENOP, MLXIP, CBX2, MTURN, CRHBP, TRIM14, NRXN1, CENPK, WDR36, SVEP1, PYGO1, SLC14A1, CTSL, TNPO1, SKIC3, POC5, LAYN, NADK2, ZNG1A, CRYBB1, CCDC112, FAM174A, ISCA1, TXN, DHFR, AGGF1, MAGI1, TMEM255A, HNRNPK, NDUFAF2, PGAP4, MAP3K1, FANCG, ZCCHC7, RPS21, BCL11B, UBQLN1, TMEM230, KDM4C, RGS7BP, RFX3, COQ10B, CREBBP, SLF1, POFUT3, PJA2, TMEM67, VPS13A, MORN2, SSBP2, ZFAND5, CHD4, SCP2, BRD10, TDRD7, NAA35, TLN1, SMC2, FASN, CDK7, ECPAS, UBE2R2, COX7C, CARNMT1, SLC30A3, TRAPPC13, DMGDH, GNA11, PAM, B3GALNT1, CEMIP2, PRKAA1, KIF27, ABCA1, CA3, HSH2D, ZNF608, HEXB, PTCH1, SLC49A3, SDC3, IMPA1, STOML2, COMMD10, GREB1, MRPL17, LUC7L2, GAK, HOOK3, CSNK1G3, SREK1, DCX, ARL4C, NIPSNAP3A, PCYT1A, RANBP3L, DDX4, LRRC70, ARSB, SLC35F5, RAI14, HIPK2, MED18, NDUFS4, ZBTB46, CTDSPL, ODF2, ZSWIM8, AOPEP, PLIN2, GLIS3, SGTB, HAUS8, FREM1, SLC25A46, MSH3, DMRT2, SEMA4D, PTBP3, TARS1, IPO11, THSD4, ATP6V0A2, CCDC88A, ERCC6L2, YWHAG, ANKDD1B, RPS6KA3, MAMDC2, FBN2, MTREX, ELOVL7, GLDC, MLC1, HAUS1, WDR70, NR2F1, VLDLR, CCDC152, SMAD7, OGA, LOXHD1, GRAMD2B, CEP128, BICDL1, SNX30, TRIM36, CDC25B, ZCCHC9, ARHGEF39, SNX2, C5orf63, ATG10, GTF2H3, LURAP1L, ENOX2, TMEM8B, INKA1, NNT, IFI6, AGXT2, CLIP2, ELOA, CREB3, COL19A1, TTC39B, NKAPD1, MYOC, COPG1, GTF2H2, CERT1, ARB2A, CEND1, NBEAL1, POLK, PPIC, UTP15, RPS6, ERMP1, AQP3, TEK, ADAMTS19, GFM2, PAIP1, TLE1, FXN, RASA1, PCSK5, PTCD2, ERBIN, LSM5, CENPH

Column: Table_4.XLSX-DEG_sex_65dph-gene_symbol
Caption: genes (10,193; 73.4% of genes surveyed) exhibited a significant effect of age on expression (**Supplementary Table S4**)  Full output RNA-seq analysis  Click here for additional data file
Genes (604): ELOVL7, PHYHD1, SEMA4D, BTF3, HCN1, PDE4D, TMEM171, SGTB, RAI14, RFK, FREM1, TARS1, CDC42SE2, PDGFRB, PRRC1, OSTF1, APBA1, AEN, LLGL2, SNCAIP, WDR86, MTX3, DHFR, ATP5F1A, CMYA5, TOMM5, MCTP1, SEMA6A, FBP2, WDR36, GLDN, TMEM52, ARK2N, PLEKHO2, NUDT2, MGP, CDC25B, CCNI2, OGFR, MAMDC2, CEP78, RPS6, XPA, GNG10, ABCA10, SNX24, FBXO4, GIN1, ZAN, HMGCS1, SLF1, PCGF3, MRPL50, LIFR, LYRM7, SVEP1, ACAA2, CA9, TAF1C, SRP19, RNF20, TTC33, RMI1, SLC35H1, CCDC18, C5orf34, GLDC, DTWD2, SRCIN1, IFT74, TMEM167A, GTF2H3, ERBIN, PRXL2C, ISCA1, PSMA4, MAST4, SKIC3, CELF4, CELF3, DNAI1, DOCK8, RAB3C, RCL1, FXN, PRKAA1, CREB3, HACD4, NUP155, RPL37, DGKQ, STX12, ARK2C, DCP2, UBE2R2, GDNF, DNAJC25, ABHD17B, MTMR12, HRH3, CPLANE1, TPGS2, GBA2, CKS2, UBQLN1, PSIP1, PHC1, DBNDD1, HKDC1, TLN1, CHRD, CPOX, TBCA, COX7C, PLAA, CAMK4, KIAA1328, LMBRD2, RARRES1, RGS10, UBQLN4, TMEM45A, MBLAC2, MACIR, NR2C1, TMEM161B, MRPL17, C9orf85, TTC29, DMGDH, NIM1K, EPB41L4A, WDR70, F2RL2, GLT8D1, REXO5, NT5C3B, CHD1, ARSB, MEIG1, HMGCR, RAD17, SCNN1B, DCAF10, MRPS27, GRIN3A, ENPP3, AGTPBP1, MAN2A1, PIGG, ALG2, PCSK5, TBC1D22A, NUDT12, PRR16, SRFBP1, TRAPPC13, PAIP1, LNPEP, SQSTM1, ERMP1, NNT, NREP, MYC, NUDCD1, TESK1, PGM5, CEP120, OXT, NFIL3, CEMIP2, STAT3, HPS5, ANKDD1B, XRCC4, ARRDC3, ZNF462, SPIN1, ELP1, DCAF12, SLC30A5, TSTD2, NTRK2, ARB2A, ADAMTSL1, FCHO2, TOPORS, ZFYVE16, TRPM3, SIGLEC15, MSH3, C1S, MTAP, HINT1, DMXL1, E2F8, JAK2, APC, STX3, SNX30, UBAP2, SLC1A4, PTX3, ANKRD55, ARSI, MAP3K1, SYT4, PTGR1, C9orf72, CFTR, HBP1, PRLR, ZNF608, HEXB, PELO, MCAM, RGP1, FGF10, SPG7, IFNGR2, SSBP2, DAB2, LINGO2, SETBP1, P4HA1, CDHR1, CDK5RAP2, UBAP1, ANKRA2, HAUS6, MED18, HOMER1, C5orf63, RNF38, S1PR3, GRAMD2B, DMRT2, HSDL2, SKP2, LOXHD1, SECISBP2, ELAC1, GREB1, ANXA5, APOLD1, ERCC6L2, PAM, CLEC18A, LIPG, DEPDC1B, PDE8B, XDH, SLC24A2, FER, MPDZ, KIAA0825, EBNA1BP2, B4GALT1, SLC27A6, CARNMT1, TGM2, BRIX1, ZNHIT6, STARD4, HAUS1, MOCS2, SERF1A, YTHDC2, BEND4, NRG1, RPS23, KATNAL2, DENND4C, GHR, KCNN2, NKAPD1, PHF24, SLC12A2, PGGT1B, SMN1, SMIM15, RAD1, EXOSC5, AOPEP, EPG5, GOLM1, TMOD1, IPO11, TXN, RIOK2, GDA, PLPP1, CD9, ACO1, MCCC2, TBC1D2, DPAGT1, GAMT, DRD1, NDUFAF2, PLK2, PIK3R1, PPIP5K2, HSD17B4, FRK, SLC35D2, ENC1, SMAD7, ELAVL2, RAD23B, POC5, PIAS2, FAM174A, TNPO1, NLN, ADAMTS6, UHRF2, KDM4C, RAB23, CCNH, RGMB, SCAMP1, OLFML2A, IDNK, SLC38A9, MTMR9, CREB3L3, PTAR1, ROR2, FAM219A, CSNK1G3, RHOBTB3, CKMT2, AMACR, CWC27, KCMF1, FN3KRP, CLTA, LSM10, JMY, LYSMD4, ST8SIA5, SYK, PPWD1, GNE, TLE4, MRPS30, ATP6V0A2, RPP25L, TUT7, HSPBAP1, TRIM23, ADAMTS12, SMC2, ATG10, PUM3, ST8SIA4, GTF2H2, VIM, ALDH1A3, PLRG1, FNTA, LVRN, MYORG, KIF27, CORO2A, MYCBPAP, TRPV1, AP3B1, PTBP3, NDUFS4, MKRN3, SUMF2, RIC1, SLC25A46, GIPC2, GLIS3, CAAP1, RLN3, HAUS8, APTX, AK3, NADK2, ARL15, IRF7, SMC5, PIP5K1B, CCBE1, IL6ST, KGD4, NAA35, C7, DHX29, DIMT1, NANS, MRPL45, NDST1, CAST, SCP2, LRRC70, VLDLR, CCDC112, FTL, THAP9, TMEM175, FSD1L, VPS13A, KY, HDHD2, OXCT1, PRDM12, DCTN3, LAMB1, SETD9, POLR1E, STK10, FRMD3, ATP5ME, SHPK, FGL2, PALM2AKAP2, DIS3L, PLIN2, TMCO6, ZNG1A, ADAMTS19, ATG12, SPP1, THAP1, CENPH, NFIB, KIAA1958, ZFAND5, MRPS12, ADGRV1, KANK1, PPIC, MPC1, SPEF2, LSM5, RNF170, DNAH8, GOLPH3, GALT, TPM2, CDC37L1, BRD10, POLK, TENT2, LOX, WDR41, PTCD2, FBN2, FKTN, SMARCA2, BDP1, C18orf32, SNX2, IGFBP7, EMC4, DIRAS2, PTCH1, GFM2, SELENOP, DNAJA1, CETN3, SEC23B, SHC3, STOML2, GPBP1, UGCG, QNG1, DNAJC21, PTPRD, LYSMD3, SQLE, RGS7BP, RASA1, AGGF1, STEAP4, NR2F1, CHST3, TRMT10B, SREK1IP1, TTC39B, CFAP251, SAAL1, RIMOC1, SNAPC3, SLC44A1, SLC49A3, INIP, RANBP3L, ANXA1, SLC1A3, TAP1, HABP4, TRIAP1, KLF4, KIF24, SPTLC1, PDK1, CALCB, ABHD17A, DPYD, CENPK, SLC71A2, MND1, FAM151B, ABCA1, PIGK, TCTN3, RIT2, IL16, CDK7, PGAP4, ECPAS, JUN, DNAJB5, TMEM8B, YDJC, TDRD1, HOOK3, NPR2, ACOT12, PHAX, FANCG, DNAJC8, PDCD4, ANKRD31, CDC14B, NSA2, ISOC1, MEGF10, ZCCHC9, TDRD7, FARSA, EAPP, TBL2, PLCD4, POFUT3, FANCC, NMRK1, AP3S1, CISH, RICTOR, NPY5R, PARP8, F3, ARSK, SCAMP3, RPL17, TLE1, HINT2, NIPSNAP3A, COMMD10, RIGI, MALT1, CERT1, SH3GL2, MTREX, UTP15, ERCC8, PIK3C3, TMEM267, TDO2, SLC1A1, REEP5, CRHBP, NOTUM, KICS2, ZDHHC21, GAK, PJA2, RUSC2, PIGO, DDX4, TRIM36, PHYKPL, CCDC171, ZSWIM8, NGF, AGXT2, THBS4, ZBTB35, TEK, CTIF, TUBB6, MLLT3, SMU1, IDUA, NOL6, SLC35C1, SV2C, IQGAP2, DAPK1, SMAD2, RNF180, GRHPR, SREK1, HSH2D, SIGMAR1, C15orf40, FOCAD

Column: Table_4.XLSX-DEG_sex_adult-gene_symbol
Caption: genes (10,193; 73.4% of genes surveyed) exhibited a significant effect of age on expression (**Supplementary Table S4**)  Full output RNA-seq analysis  Click here for additional data file
Genes (240): HAUS8, SERPING1, MRPL13, FBXO4, SLC38A9, MPEG1, TXN, SMU1, SLC30A5, LNPEP, SNCAIP, CLTA, NR2F1, LAPTM5, SLC6A7, EXOSC5, CAAP1, FXN, RCL1, ERCC8, LSM5, CENPK, NLRC5, FBLN1, HSDL2, TJP2, SMN1, MED18, SKIC3, VLDLR, UROD, RAMP2, COL18A1, ZCCHC9, CDC37L1, CIP2A, CMYA5, TBC1D8, JCHAIN, PJA2, PLSCR1, HSD17B4, DNAJA1, ELP6, HDHD3, DNAJC21, PTCD2, GBA2, ADAMTSL1, PIK3C3, PIGG, NSA2, MAK, SYK, CWC27, UBE2K, NDUFAF2, APTX, MTREX, ACAA2, LYPD6B, XPA, ARB2A, GPBP1, TLE1, DOCK8, TBC1D2, OASL, IRF1, SECISBP2, SNX24, B2M, ADAMTS12, SVEP1, FANCG, ANKRD31, WDR41, PARP14, PLPP1, NUDCD1, SETD9, PELO, ELP1, CPNE8, TRAPPC13, TLN1, USP40, STOML2, RGP1, TRMT10B, MOCS2, GPX1, GNG10, CHAD, NAT9, WDFY4, NUDT2, ATP5ME, TOMM5, TBCA, FAM174A, RNF20, SLC71A2, PUM3, PMEL, RPL17, BRCA1, ADAMTS14, FOCAD, PRKAA1, TAF1C, BTF3, CCDC146, HMGCS1, SRP19, ZFAND5, USP18, DMGDH, CRHBP, PIP5K1B, RPS6, TARS1, IFT74, ARSB, PLIN2, PPWD1, MAPK4, MRPS30, SPEF2, FOXC1, STARD4, NAA35, RIGI, HEXB, CCNH, GRHPR, SRFBP1, CD74, ATP5F1A, CPLX3, STAT1, WDR70, TRPV2, NUP155, AP3B1, ANGPT4, TMEM171, FN3KRP, CDCA7L, CCDC171, SETD4, NDUFS4, TMEM8B, FTL, HINT2, GALT, ABHD17B, ELMOD1, IFIT5, MCCC2, YTHDC2, ADGRV1, CSNK1G3, IPO11, DIMT1, IRF8, BRIX1, IL17RD, ITGB2, CEP78, AP3B2, RAD18, CRACDL, CLDN4, COMMD10, SIRAL2, PPL, ZNG1A, C9orf85, CDK7, EPPK1, MTX3, ARSG, EMC4, ASZ1, KATNAL2, ANKRA2, DENND2A, BUB1, NNT, GRTP1, ADNP2, TAP1, MACIR, IFI6, LPIN3, NADK2, MRPS12, MRPS27, RIOK2, GRIN3A, IDNK, CREB3, NLN, PHAX, RGS9, QNG1, NUSAP1, TOPORS, ZFYVE16, RPS23, PLAA, COX7C, HEY1, NOL6, DDX4, PIGO, CSF2RB, UBAP2, TSPAN10, PPIC, SLF1, ZNFX1, ATG12, ELOA, DCTN3, SNX2, UBQLN1, MBLAC2, PIWIL2, ANKRD55, MRPL17, PXDNL, INIP, WDR36, THAP1, RPL37, SERF1A, ARSK, SMC5

Column: Table_9.XLSX-Genomatix_ELE-List_of_observed_genes
Caption: to 1 dph, were analyzed (Figure 2 and Supplementary Table S8). Functional enrichment analysis (**Supplementary Table S9**)  Genomatix and metascape functional enrichment analysis for different gene expression pattern clusters  Click here for additional data file
Genes (12): CLASP2, FARS2, FZD6, KCND2, PRDM1, FGF16, PURG, SECISBP2L, ADGRG3, ZNF451, GFRA3, NCF4

Column: Table_9.XLSX-input_gene_lists-HHH
Genes (1215): SLC17A6, TTPA, GPR19, ASPH, CACNA1I, DRD5, PPP3CA, HDAC9, TMBIM1, C1QTNF4, GPLD1, TBCEL, PLCD1, GPM6A, RASSF5, NELL1, UNC5A, SLC1A6, IGF2R, LRRC4C, IL1RAPL1, N4BP2L2, RASGRF1, MEGF9, DLGAP1, NELL2, MOB1B, KCNMA1, ADCY9, TECPR1, BNC1, PLSCR1, PRICKLE1, IGSF11, GPR3, R3HDM1, AZIN2, MBTPS2, SDR42E2, NEURL1, DUSP10, SCHIP1, BDH1, CAP2, ENO2, KCNG4, TRPC3, TNIK, AGMO, KCNA2, SHC4, MARCHF6, FBXL16, CHGA, HEBP1, GMPR, MAPK1, NEFM, AP2M1, ERMN, KCNT1, MTPN, TAC1, UBQLN4, MT-ND1, ANKRD34C, MGLL, CDH9, FGF12, PAK6, SLC10A1, APPL1, APBA1, ELK4, SMOX, NCEH1, DSCAM, JAKMIP1, NPDC1, UHMK1, RARB, STX1A, RIMS1, TIMP2, KCNAB2, CLIP4, STRIP2, OSBPL6, TJP2, OPCML, KLHL4, NECAP1, PITPNM3, NEBL, THY1, KCNC4, ARHGEF9, XKRX, VPS50, CRYAB, LMO7, ATP1A1, SYNC, TUSC3, STXBP1, CHGB, RHPN1, RRAGD, MTCL1, HCN2, NGEF, RPH3A, CCSAP, AQP1, WIPF3, OXCT1, TM2D1, RASD1, OSBPL3, TMOD1, RASL10B, ABHD6, FAM163B, KCTD21, KLHL5, GPR146, DHDDS, FAM171B, ATP6V0A1, AHSA1, SCN1A, TPD52L2, PLCL2, LPCAT2, OGDHL, ZFAT, SVOP, KCNJ10, PDE1A, SLC6A14, GABRG2, SFXN5, PLCH2, RAP1GAP2, ATP8A1, HTR1B, C1orf174, PTPRN2, RTN4R, SDC2, MAP7, LAMP1, NEFH, AQP3, SENP8, DGKI, RASSF7, APOH, MOXD1, CACNA1E, JPH1, GRIN1, C15orf62, TLK1, APOD, ADCY2, SNX10, ATPAF1, PHYHIPL, EPHA6, LAPTM4A, DNM1, NPTXR, KCNK15, LRRTM2, GPR37L1, PCNX1, TECPR2, WWP1, GPD2, GLUD1, FGFRL1, TAB1, SLC9A6, CXCL14, ITPR1, TIGAR, MKX, PLPP4, SLC35F3, CAMKMT, INSYN2B, LANCL3, CNIH3, TNK2, EFR3A, CPLX1, RGS4, DLG2, DNAJC7, GDA, HSPA4L, NEU4, TMEM125, R3HDM2, PCMTD2, PLD1, LONRF1, YPEL2, GALNT17, FH, HDAC11, HTR2B, AGAP3, GPR37, ELAPOR2, FAM107A, GUK1, SOCS5, RAP1GAP, SEPTIN4, KIAA0319L, GPI, SKP1, CMBL, RARA, CACNA2D1, HTR2A, DAPK3, PPP1R2, TMEM35A, SMCR8, MPPED1, HCN1, TSC22D3, KCNC2, BABAM2, RAPGEF4, GAD1, NCS1, ATXN7, COL21A1, CADPS2, CYP19A1, GALNT11, BBOX1, SOX8, CFAP97, FKBP4, TTLL7, VCP, ITPK1, TRPM2, SHC3, OLFM1, CCDC28A, EFHD1, ST8SIA3, ATP6V0D1, CTNND2, C7, HOPX, B3GALT5, SGPP2, SLC9A7, NAPEPLD, SRPK2, ABCC5, ZMAT3, PITPNM1, PLCD4, FNDC5, CLIP1, BHLHE41, SNX8, CMAS, CRAT, GAS7, SLC44A3, IL13RA2, KCNJ4, ACOT13, LURAP1, MYADML2, ARPP19, SCG2, PLPBP, A2M, NSF, EPN3, PTPRN, SLC45A4, GPR158, CALN1, SYN2, GIT1, TDRD6, NAT1, NAPB, NPC1, RIC8A, CAMK4, SLC15A2, PEX5L, BMERB1, DCUN1D4, DCLK3, ACYP1, PTPRE, WBP2NL, MAP3K5, PPP1R1C, HRH3, PIP4P2, TMEM14B, GDF1, EDEM3, TANGO2, AVL9, TMEM179, TMEM130, LNX1, INA, UBE2QL1, LANCL1, RELL2, B4GALT6, ATP6V0C, SLC32A1, LARGE1, CHCHD2, KCNIP2, CDK17, TRHDE, BSN, ZDHHC22, SESN1, EXOC3, NSMF, LACC1, DUSP7, LAMP5, AKAP5, USP2, ENTPD2, KIF1A, ADCY8, CNTN5, OAZ1, SNTG1, BLTP3B, GABRA5, TAFA5, C11orf96, FAM181B, VWA5B2, ATP6V0B, CLSTN3, HACD1, SBK2, COX17, CAMK2G, CREM, TOM1L2, ZNF706, SLIT3, CCPG1, SEZ6, ABAT, YWHAG, DLG1, TMEM88, ARMC9, SHANK2, CHN1, MIGA1, GRIN2B, NEFL, CACNB4, NDUFAB1, MYH11, CD47, ANKRD9, NEU2, STAU2, RASGEF1A, RYR3, MFAP3L, MEI4, PRNP, ICOSLG, C1QL3, GPR52, DYNLL1, NHERF2, RGS6, TRIM39, ANKRD29, TRABD, OXR1, PRKCD, SEPTIN8, SYT11, HACD3, GOT1, INF2, LRRTM4, NCKIPSD, BTBD1, RNF103, MICOS10, BRS3, SLC43A2, PKIA, GABBR2, PLPPR4, SLC30A3, SGIP1, SOD2, SLC2A3, APLP2, TOM1, CA2, ENPP2, GAS6, RCN2, INPP5D, ZDHHC17, KCNH5, GGT1, SPTSSB, ADGRB2, MAPK1IP1L, TRIM9, CNTN1, NDFIP2, ATP2B4, ASB5, RPRML, PEX7, NLK, AP4S1, SNAP91, ANO1, ARMC1, SV2B, CHN2, LRRC7, FNDC3A, FA2H, CPLX4, SERPINB5, CACNG3, PRKCA, BEAN1, MAFK, GHITM, PHYHIP, EPB41L3, STARD9, ACTR10, KCNJ3, GTPBP10, TIAM1, VOPP1, PREX2, SLC23A2, RASGRF2, ADCYAP1R1, ADAM23, SLC6A1, ARHGEF6, FAM131A, NDRG4, THRB, GREM2, SLC6A9, TSPAN7, IRS2, NR1D2, NRSN1, DYRK4, RGS20, ABR, SGK1, PALLD, PRKAR1B, PPP1R13B, SELENOO, SYNJ1, CA10, DDO, GRM3, PTGFR, ZNF365, CALM2, TMEM200C, TMEM59L, MCTP1, GUCY1B1, TUBB4B, CDC25B, ACSL4, PCDHAC2, TEC, SDF2L1, ELMOD1, PCYT2, SEPTIN7, PRXL2A, NECAB3, SIGLEC15, HAP1, NR4A1, CUL2, CNTNAP1, PIANP, ATP2B2, PPME1, ABCD2, KCNA4, RGS8, TACC1, HHATL, SUSD4, AQP9, GRM2, INPP5A, TMT1A, TOB1, PDE1B, CHRNA7, PRDX3, NLGN1, HIGD1A, FRMD6, GCNT7, TTC7B, EXTL2, CHM, PEBP1, CDK10, ECE2, MRTFB, DYNC1I1, CHRM4, SBDS, USH2A, GCC2, C1QL4, CDS1, SMAP2, COPS7A, MIGA2, CHRNA1, GLUL, PGAM1, DAGLB, SLC24A2, NICOL1, MMP9, PLPP7, NDUFV2, AQP11, GABRB3, CACUL1, TBC1D8B, MT-ND5, VCPIP1, CRTAC1, MPP1, SPTBN1, NETO1, NT5C1A, HID1, FAM120A, MCRIP2, DGAT2, GET4, ARHGAP32, KCNAB1, MAP2K1, KCNS1, CSNK1G2, GAD2, WSCD2, VIT, RASD2, LRPPRC, DDRGK1, MT3, KRT222, AGT, HSPA8, MEF2A, HEYL, HEPACAM, GRIN2A, SV2C, SOSTDC1, CFD, FBXO34, MICU3, RAB11FIP2, DOK7, UBXN4, TCERG1L, HIVEP2, CADPS, NMNAT3, DIP2C, TEF, RAB3IP, PPP1R12B, UBTD1, MIA2, FBXL15, HOMER1, ARPP21, ZDHHC5, BTBD3, SGSM3, ARHGEF17, FILIP1L, AMPH, CCNY, PRMT8, CCDC126, STUM, NPTX2, BCAR1, DNAJA4, HMGCLL1, LDHB, SLC25A12, MDH1, CTNNAL1, ZNF831, KLHDC8B, NFX1, ACBD3, IGF2, LIN7A, FGF1, GABRB2, SCRG1, HPCAL4, SEPTIN5, CDC50A, DNAJC6, PDCD6, CYCS, HSP90AA1, ASAP1, G0S2, CDA, MERTK, CKB, SNX3, COLEC12, TMCC2, RABL6, SGSM1, TAX1BP1, FAIM2, RHOT1, LRRC57, SEMA3D, MIMS2, GRAMD1B, UQCC1, GRM8, PPP1R7, CLMN, USP12, PLEKHB2, CLVS1, SPIRE1, CORIN, PPP3R1, CIZ1, NT5E, SELENOS, RIPOR2, ANXA4, NPTN, PLEC, SLMAP, GPM6B, PPARGC1A, ADAM8, PPP1R12A, NWD2, PRCP, RTN4, ATP12A, CHRM5, SUCLA2, PJVK, BRI3BP, TWF2, GPSM1, RALYL, MYRIP, SCD5, GABRD, DTX2, GRINA, KEL, WSCD1, TMEM181, DNASE2B, FMN1, UTS2B, AGPAT5, HECTD2, TMEM184B, NUB1, CBARP, CADM2, HTR2C, RGS12, PCSK2, NUDC, TSTD3P, CSTPP1, VIPR2, BLVRA, HAPLN4, GALNT18, DLGAP2, LGI1, MATK, BIN1, ATP6V1C1, SLC13A5, YIPF4, CYFIP2, TMEM196, SLC39A12, SESN3, STXBP5, NTRK2, CD164, CAMKV, SLC2A1, PCSK1, LRFN2, CACNB2, VPS4B, IGF1, STRN, ATP2A3, FDXACB1, SLC25A13, TMX3, GABRA4, GPRC5B, PTPRJ, ABCC4, SNPH, GRK3, AREL1, LDHA, PRDX6, ACBD7, SYT12, RAB3GAP1, ATL1, EPDR1, ABCB9, SH3BGR, SYBU, VPS35, KCTD17, BAALC, TRMT9B, SLC25A27, PINK1, CHMP3, TWSG1, GLS, UST, SH3GL2, ZDHHC14, CPNE9, WNT1, SLC6A8, LUZP2, NT5DC3, SEC23A, ABHD3, NDUFV1, SPAG6, SDCBP, KCNJ6, MT-CO2, PPP1R3C, MBNL2, EPS15, SEMA4G, NRCAM, SFXN1, RSPO2, WNT7A, SNAP25, FOS, ZYG11B, PIK3R1, CLEC3B, PRTN3, CD59, ITM2C, PDZD7, GDPD1, SLITRK4, AP2A2, TSNARE1, TMEM9B, MPC1, SAMD8, KCNK13, OSGIN1, ABLIM2, TOLLIP, SULT4A1, KCNG3, ATF1, RPTOR, XK, ZFYVE9, KCNF1, BDNF, HSD17B11, AAK1, TLCD4, PCDH1, MT-ND2, RGS7BP, DGKH, HTR1D, PGK1, SLC2A13, MT-CO1, SCAMP5, RGS14, TIPE3, ATP6V1E1, HLF, CLSTN1, MAPK14, MGST1, NDUFS7, SLC25A43, UNC119, TRPC1, ANO4, CYGB, LZTS1, CAMKK2, B3GNT9, SETD3, ATP6V1B2, SNCA, GGACT, SNTB1, MYBPC3, GLRB, MAPRE3, MBP, CALB1, CDIP1, SLC4A10, SPTAN1, COLEC11, LDAF1, MDFIC2, CDH18, TPCN1, GALNTL6, PLA2G7, NDUFS8, DEPDC7, KCNA1, LRP1B, REPS2, NEURL1B, IMMT, CACNA1B, UBE2G1, PON2, VAMP4, PLCB1, CALM1, DUSP14, RAB39B, ITPKA, PACSIN2, ASPA, DENND11, CHORDC1, HPRT1, MSMO1, ENTPD4, WNT9A, TYRO3, PSMD1, SYNPR, SLC36A1, SYNGR3, DPP6, BCKDHB, ADAM22, ATP2B1, ATP11B, NQO2, STK24, NUDCD3, S100B, TNR, PAK1, FAR2, GLTP, EEA1, OMG, PTPN4, MYZAP, NRN1, RHEB, NCAM2, OTUD7A, ARHGEF3, GRIA4, ATP1B1, KCTD8, UBE2J1, DPH3, KLHDC2, ARL8B, UGT8, SLC37A2, PROK2, FICD, PPFIA4, SLC25A4, AIG1, HSPB1, RAB4A, SLC6A17, ATP1B3, ZNF385B, GM2A, CRHBP, HPCAL1, SYT10, TVP23A, CNP, ETNPPL, P2RX5, SH3BGRL2, SERINC3, PHACTR1, RUNX2, PRKAR2B, TPRG1L, PLLP, PLPPR5, CACNA2D3, JPH3, VDAC1, SCN8A, SLITRK1, ATP6V1A, AJM1, SLC12A5, TSPAN3, IDH3B, NDFIP1, KCNG1, KCTD16, TUBA1B, EGR1, ARFGEF3, PPM1B, CEND1, RGS16, MEF2D, PI4KA, KCNQ3, LYPD6, CACNA1G, GABRA1, ANKH, ATP2A2, RASGRP1, CAMK2B, KCNJ9, ADAP1, ADSS1, UQCRC1, CYP46A1, SYT1, B3GNT2, ZNF385D, KCNG2, PRKCB, MBNL1, SHISA9, ATRNL1, SPOCK2, AJAP1, XPOT, CDC42BPB, HEATR5B, BATF, SC5D, HTR7, HAGH, PPFIBP1, AK1, HBE1, FZD9, CPEB3, CAMK2A, TRERF1, GABARAPL1, GABRA2, IBA57, MSRB2, HNF4A, NACC2, TMEM132D, UBL3, MCFD2, SLC5A11, TMX2, NDUFS1, GANC, ENO1, SELENOT, ABRACL, CTSB, MT4, AUH, PCLO, RAB28, CIT, CHCHD10, AP1B1, CDADC1, EPHX4, CNTN2, YWHAH, PACSIN1, KCNK5, ARHGEF4, IAPP, SLC25A11, RBFOX1, CLCN2, SLC24A4, RBKS, FLRT2, HOMER2, KLHDC10, CLOCK, PLA2G15, USP46, DBNDD2, KATNAL1, LONRF3, SLC1A2, NALCN, AGPAT1, IGFBP1, SYNPO, PLP1, GLRA3, DTNBP1, ATP6V1H, MT-CO3, SLC60A1, MTUS2, FBXO9, CAB39L, SEZ6L, CELF6, RGCC, TMEM120B, TLN2, FKBP1B, TMEM106B, FSTL4, PHLPP1, BHLHE40, LAMTOR3, ACAD10, C4A, HTRA1, TNFRSF21, FGF9, PIK3R6, BAIAP2, ALAD, NCALD, LRRK1, PACRGL, TNFSF13B, ACOT12, JAZF1, STXBP6, USP53, OGDH, TMEM240, ATP6V0E2, COX4I1, STXBP2, SLC35D3, LRP2BP, FRS3, SLC22A16, PRICKLE2, ATP6AP2, LRRC34, ZRANB3, TAGLN3, IRF7, EHD3, STX19, DRD1, CPE, DPT, CLCN4, PPM1H, SH3RF2, SLC25A22, SNCB, CHRNA3, ATP5PD, FEZ2, KLHL18, TPST2, ADD3, NAPG, SYT9, DYNLT3, AHCYL1, MIB2, POLR2L, MON1A, COCH, CYP27A1, GNB5, WDR7, KSR2, HTATSF1, SIRPA, CNKSR2, P2RY1, CMYA5, RIMBP2, WBP2, SLC25A5, GPR22, XBP1, KCNK1, PSAP, ENPP6, ACO2, FMNL1, CNNM1, TM9SF2, PANX2, CCDC92, ACOX2, RAP2A, IDH3A, RASL11B, ALDOB, PLS3, ATXN1, PURA, WDFY4, SLC7A14, ACTN1, PHYHD1, NOX1, CNTNAP3B, ARC, PNPLA8, DHRS7B, BARX2, BCAS1, MFSD6, ME1, LZTR1, MINDY3, MAP3K13, SH3GL3, MLF1, EEF1E1, ARFIP2, TMTC1, PHF24, HSPH1, FNDC9, SPRED1, CCNG1, SYT13, GPR63, VSNL1, PITPNA, DHCR24, HYCC2, NRIP2

Column: Table_9.XLSX-input_gene_lists-EHH
Genes (116): YES1, AOAH, NIPAL3, RAC1, SAP30, NKX6-2, PCSK6, NT5C3A, SNX13, NUMBL, QTMAN, RPUSD1, BTBD6, GK5, SH3TC2, PCGF5, ALKBH4, ZFYVE19, GABRB1, RPAIN, API5, PPARG, AEBP2, GALNT9, NDUFAF4, SORCS1, ARK2N, SEC22A, AIP, CDCP2, TRIM63, OTUD1, KCNH1, PLEKHM2, TOR1B, ADGRB1, TLE2, SH3BP1, PABIR2, RAB11FIP3, AZI2, MRAS, MEIS1, ANXA11, PLEKHA1, CEPT1, EDRF1, WIPI2, CALB2, TPD52L1, CLPX, CCDC51, EIF2B5, C9orf78, PLEKHO1, ADORA2A, TUBG1, RASL12, SSC4D, CFDP1, FBXO7, PDE4B, UBASH3B, CHRM3, ARFGEF1, C1orf21, SCN4B, GLIPR2, TMCO4, DAO, TCEA3, STIM2, CRY2, ANKRD27, DHX35, EZH1, CNTN3, ZFPM2, SLC25A29, PLA2G6, BCL2L1, NR3C1, NFKB1, KDSR, ADGRB3, CDC40, BCL7B, TRMT61A, GLB1L2, CHKA, ACADM, YRDC, PI4K2A, CEP126, AMIGO2, APBB1IP, CUTC, PCMT1, SCARB2, GRK7, SNX12, RAB27A, DNAJC28, BEND6, MAPK6, NTRK3, HTR1F, MSRB3, HPSE2, GCLC, STAT3, AMD1, ADAMTSL2, PNMT, GPCPD1, SERAC1

Column: Table_9.XLSX-input_gene_lists-ELL
Genes (209): CD58, BLMH, MYO16, AGK, UFSP2, IKZF2, ADI1, KCNK9, CFAP58, GSTO1, TTL, MAP1LC3C, SAMM50, MS4A15, HHIP, RAB33B, MYCT1, EOGT, MMP15, FAM177A1, EAF2, STMN2, POMT1, FREM2, CDK8, AMOT, GNPDA2, KY, HOOK1, KIF2A, C3orf70, PRICKLE4, SLC6A2, MCU, DDAH1, LPCAT3, ZDHHC3, VSTM4, SLC35B2, IFFO2, CYP51A1, CDC42EP3, PLEKHO2, MICALL1, DCP2, CCDC80, NR5A2, BROX, RAB5IF, HACD2, TMEM65, TM4SF18, DBI, LINGO3, DSTN, NUDT5, SLC1A4, NT5DC2, ABHD12, ADAMTSL1, GPATCH2, PTP4A1, SLC7A5, XYLT1, ISM2, ZSWIM7, FNDC1, COL4A2, PTPRB, GCAT, PLS1, PDHX, ANGPTL1, ADAMTS18, FOXK2, LRP11, PCDHB3, GNB4, ECHS1, SATB2, TMEM41B, CMIP, NPRL3, EFCC1, ADRA2A, MRPS12, ENTPD7, FAM168A, EDNRA, IGFBP7, TMC7, ADM, MVB12B, NID1, GSK3B, STX3, FABP5, COG5, ST6GALNAC5, FOXRED2, KCNJ8, PLEKHG5, MORN3, STAU1, FARP1, NMT1, ROS1, GDPD4, ARHGDIA, PUS7, LAMC3, ADAMTS8, TMTC3, ADARB2, MYO5B, EMP2, KLF11, DDIT4, SH2D4A, RAB26, FURIN, BACE2, DOCK10, NR4A2, KIF3B, NDRG3, ELAVL3, CRHR2, NEGR1, ARL8A, MARCHF11, ADAMTS17, VSTM2A, MSTN, SYCP3, ENG, IL21R, XKR4, GBE1, LRRC3, WDR11, BMAL2, STMN3, VPS53, PLEKHF1, PNPLA3, TDRD1, NPY4R, ATAD1, OLIG3, TSPAN4, GATM, ADAM12, MEGF6, FBXO15, MECOM, SLC43A3, ISM1, NET1, FZD4, THSD1, ACAA1, MAP2K3, PLXNC1, ELOVL5, ARK2C, PRKG1, ALG12, DDHD1, ADAMTS19, SEC23IP, SLC25A6, TRIOBP, EDN2, GALNT2, SPTLC2, DHTKD1, TTC39A, NPBWR2, TBX2, GJD2, MRPS2, RALGPS1, UTS2R, OSBPL10, DOCK5, COL4A1, CORO7, FAAP100, SIPA1L2, IL16, CD34, ALG9, SHTN1, HIP1, RAB12, PLCH1, BMP2, LOX, NUDT3, PROCR, MMP28, PIWIL2, TPM3, TMC5, WLS, CLDN4, LDB2, BAIAP2L1

Column: Table_9.XLSX-input_gene_lists-LEE
Genes (109): DLK1, XPC, TUT4, HCLS1, SAXO6, PISD, NRDE2, GINS4, ADTRP, EFCAB10, ZMYND10, IL17RA, CFTR, DUSP16, PI4K2B, RCHY1, MRRF, TMEM87A, CHD6, YJU2, KATNIP, ZNF770, TMEM97, RNF121, DCP1A, CDON, PDCD7, MRPL37, LGR4, HMOX1, TSR3, CEP350, PCDH10, ING4, NEK8, NPLOC4, TPST1, SCML2, PTPDC1, SPRTN, PARD3, HECTD1, MAP7D3, TSC22D2, TOR1AIP1, JAM3, CPNE4, TMA16, INVS, TAF13, DDX41, LRP2, ELMOD3, P4HA1, ATF4, ATG3, CTNNBL1, FHL1, ASPSCR1, SF3B1, RAB43, BRIP1, ANKFN1, ELF1, SAMD11, DHX30, POLG, SLC6A20, ZNF652, ZNF335, NFS1, DHX40, UPF1, CABIN1, DISP1, SDC1, TBL1X, ZEB1, ALKBH3, TBP, DDB2, CDC73, CHCHD1, LMO1, MAP4K5, TMEM50B, FBXO28, N4BP1, CPN1, SNRNP48, ERAL1, TUBD1, COG2, TP53RK, PRKRIP1, R3HCC1L, PSMF1, CLCC1, BBS10, LTV1, CEP104, SSTR3, BRAP, DOK6, ZCCHC4, PCNP, PRPF18, FXR1, CIRSR

Column: Data_Sheet_2.XLSX-Genelist_no_dosage_comp-gene_symbol; Data_Sheet_2.XLSX-input_gene_lists-no_dosage_comp
Caption: genes that never become dosage compensated (n = 132) (see section “Materials and Methods,” **Supplementary Data Sheet 2**)  Gene lists and functional enrichment of Z-linked genes according to timing of dosage compensation  Click here for additional data file
Genes (116): GALT, KIAA1958, TBCA, DDX4, RAD1, ARHGEF39, ZDHHC21, ERCC6L2, TLE1, NADK2, TAF1C, SERF1A, ARSK, ATG12, TOMM5, ATG10, FOXD2, DCTN3, ATP5ME, FXN, DMGDH, MCCC2, SYK, FBP2, ACAA2, WDR36, MRPS30, CAAP1, SIGLEC15, TMEM38B, DOCK8, MTREX, ADAMTS12, ADGRV1, FAM174A, RPL17, HTR1A, NUDT2, SMAD7, MED18, SVEP1, MRPL50, PJA2, ADAMTS19, TBC1D2, C7, CLTA, MBLAC2, RPS23, TRIM14, SMC5, KLF4, ACOT12, STOML2, HINT2, YTHDC2, TMC1, EMC4, TRAPPC13, WDR41, ANKRD31, FBN2, RMI1, TRMT10B, CMYA5, CEP78, PTAR1, PLAA, QNG1, KATNAL2, GCNT1, MEGF10, NDUFS4, PELO, FAM151B, LOX, C9orf85, FREM1, ADAMTSL1, CREB3, GAS1, RCL1, TMEM171, TLN1, COX7C, PTCD2, MRPL17, ERCC8, AGXT2, ARSB, ZFYVE16, FANCC, THAP1, ZCCHC9, HACD4, CSNK1G3, GPX8, IDNK, FANCG, MARVELD2, PSTPIP2, SETD9, ABHD17B, RGP1, RNF180, CENPK, AMACR, STARD4, CAPSL, PCGF3, ANKRD34B, GRHPR, CCDC125, INIP, CCDC171, BNC2

Column: Data_Sheet_2.XLSX-Genelist_dosage_birth-gene_symbol; Data_Sheet_2.XLSX-input_gene_lists-dosage_comp_from_birth
Genes (68): FIBIN, HNRNPK, EGFLAM, CKMT2, PLPPR1, HINT1, FRMD3, TESK1, JUND, PALM2AKAP2, NARS1, DCAF12, LMNB1, GRP, PCSK1, PSD3, ATP8B1, ALDOB, UBAP1, TXNL1, NEDD4L, ZFR, CHD1, IL16, MAP1B, BBOX1, SHB, SMAD2, SV2C, WDR7, CELF4, SNX18, TJP2, ZNF462, NREP, ST8SIA3, ONECUT2, MIER3, SLC25A51, UBE2R2, EDIL3, ALPK2, TNPO1, ZBTB7C, SEC11C, ZSWIM6, FYB1, RFX3, SLC1A3, MAST4, APH1A, KCMF1, UNC13B, ZBTB35, RAX, TPM2, SUB1, DYM, RUSC2, PRRC1, VCP, MALT1, PLCXD3, ZNF532, KIAA0586, NIPBL, ZBTB5, KIF2A
